Paper: PMC10781022
Source: Rummagene, which extracts columns of genes from supplementary tables. Genes are given as human symbols even where the study used another organism, and not in the table's order.

Column: pgen.1011104.s019.xlsx-Sheet1-Nearest_gene
Caption: 95% credible sets for glucose from SparsePro+.(XLSX)  Click here for additional data file
Genes (91): A1CF, AACS, ABCB10, ABCB11, ACVR1C, ADAMTS9, ADCY5, ADRA2A, ANKH, ARAP1, CAND2, CCDC9B, CCND2, CDC123, CDKAL1, CEBPB, CHAMP1, CHD2, COBLL1, CRTC1, DGAT1, DGKB, EDEM3, EPO, ERN1, FAM234A, FBXO17, FOXN3, G6PC2, GCK, GCKR, GLIS3, GLP1R, GPSM1, GRB10, HERC1, HMGB1, HNF1B, INS, JAZF1, KCNJ11, KCNQ1, KL, LMO1, LPP, MADD, MECOM, MYL7, NEDD1, NPEPL1, PAPSS2, PCSK1, PDE3B, PDE6C, PDX1, POLM, PRDM16, PROX1, RASD1, RBMS1, RNF6, RREB1, SCD5, SGSM1, SIX3, SIX5, SLC2A2, SLC30A8, SOX5, SPC25, SPRY2, SRL, SURF6, TAOK1, TCF7L2, TENT5C, TET2, TGFBR2, THADA, TMEM45A, TP53INP1, TRAIP, TSHZ2, USP47, VEGFA, WARS1, WIPI1, ZBED3, ZBTB20, ZBTB38, ZHX3

Column: pgen.1011104.s017.xlsx-Sheet1-Nearest_gene
Caption: 95% credible sets for FFR from SparsePro+.(XLSX)  Click here for additional data file
Genes (306): ABCA3, ACVR1B, ADAM19, ADAM33, ADAMTS10, ADAMTS2, ADAMTS9, ADCY2, ADGRG6, ADO, ADRB2, AEBP2, AGER, AKAP6, ANO1, ANTXR1, AQP2, ARHGAP42, ARHGEF28, ARHGEF38, ARMC2, ASAP1, ASAP2, ASB13, ASTN2, ATOSA, ATPSCKMT, BACH2, BCAS3, BCHE, BCL2L11, BICC1, BMF, BMP4, BNC2, BOC, BOD1, C1GALT1, CACNA1D, CACNA2D3, CALD1, CAMK2G, CAPZA3, CCDC171, CCDC69, CDC123, CDC7, CDH5, CEP170B, CHMP4B, CHRM3, CITED2, CLEC16A, COL15A1, COL21A1, COL4A2, COL6A3, COL8A1, CRB2, CRIM1, CRYBA4, CSNK1A1, CTAGE1, CTCFL, CTTNBP2, DDIT4L, DDX5, DEFB136, DENND2B, DENND2D, DES, DLC1, DNAJC11, DNER, DOCK9, DPP6, DSP, DTHD1, DTWD1, EFEMP1, ELAVL2, ENGASE, ERC1, ERCC6L2, ETAA1, FAM13A, FAM3C, FAM89B, FCHO2, FCHSD2, FGD6, FGF18, FGFR2, FGFR3, FIP1L1, FLT1, FOXP1, FPR1, FRMD4A, FTO, GALK2, GATA3, GATA5, GIPC2, GJA1, GLIS3, GM2A, GMDS, GPATCH2L, GPR20, GREM2, GSDMC, HCN1, HDGFL1, HHIP, HHIPL1, HIVEP2, HLA-DQB1, HLA-DQB2, HLA-DRB1, HLA-DRB5, HMCN1, HOXA7, HOXC5, HS6ST3, HSD17B4, HTR4, HTRA1, ID4, IFITM1, IGF1, IGF2BP2, IL18R1, INPP4B, INPP5A, IRF2BPL, IRS1, ITGA1, ITGB8, ITPK1, ITPR1, JAG1, JCAD, KCNE2, KCNQ5, KCNS3, KLF16, KLHL22, KLHL25, L3MBTL3, LIMK1, LMOD1, LMX1B, LOX, LRMDA, LRP1, LTA4H, LTBP2, LTBP4, LY86, LYPLAL1, MAMSTR, MAP2K4, ME3, MECOM, MEGF6, MEIS1, MESD, MFAP2, MICAL3, MICU3, MLLT10, MMP14, MMP15, MN1, MPDZ, MRC2, MRPS6, MTCL1, MTHFSD, MYO16, MYOCD, NAV2, NCALD, NEB, NFKBIA, NIPAL4, NIPSNAP1, NOG, NPNT, NR4A2, NRDC, NRP2, NSD1, OTUD7B, P4HA2, PAIP1, PANK4, PARD3, PAX2, PCGF2, PCSK5, PDE3A, PDGFB, PDZRN3, PHLDA3, PLA2G3, PLAG1, PPARGC1A, PPM1B, PRDM6, PRL, PRR16, PTCH1, PTEN, PTGIR, PTPRC, PTPRM, RAB23, RAC3, RAD23B, RAI14, RARA, RARB, RASGEF1C, RBMS3, RERG, RIPOR1, RND3, RPAP1, RPUSD4, RREB1, RUNX2, RUNX3, SAV1, SBSPON, SCARF2, SCFD2, SDC2, SELENOO, SERTAD2, SFRP1, SFTPD, SH3PXD2A, SHB, SHH, SIX3, SKAP1, SLC12A2, SLC14A2, SLC26A9, SLC30A10, SMAD3, SMG6, SMIM2, SMURF2, SNCAIP, SNX10, SOX2, SOX5, SPATA31D1, SPATS2L, SPRY1, SPRY2, SSH2, SUFU, SULF1, SYN3, TASP1, TBC1D10B, TBX1, TCF21, TCP11, TEKT5, TET2, TFAP2C, TFAP4, TGFB2, TGFBR3, THBS3, THSD4, TIMP2, TNS1, TOP2B, TRIT1, TSHZ3, TSPAN14, TSPAN3, TTC7B, TWIST2, USP6NL, VAPA, VASN, VGLL4, VTA1, WNT4, WNT7A, WWC2, ZBTB38, ZEB2, ZFP36L2, ZKSCAN1, ZNF319, ZNF322, ZNF462, ZSWIM4

Column: pgen.1011104.s020.xlsx-Sheet1-Nearest_gene
Caption: credible sets mapped to genes in both core and regulatory pathways for these biomarkers (S15–**S19**)  95% credible sets for pulse rate from SparsePro+.(XLSX)  Click here for additional data file
Genes (206): ABCC1, ABR, ACHE, ACOT11, ACTN2, ADAM17, ADCK1, ADGRL4, ALG10, ALG10B, APOE, ARHGAP10, ARHGAP26, ARHGAP32, ARHGEF40, ASIC4, B3GNT7, BAG3, BCAT1, BCL11A, BCL2L11, BNC1, BTD, C10orf71, C19orf47, CACNA1C, CACNA1D, CALCRL, CATSPERZ, CCDC141, CD34, CD46, CDH11, CDH2, CDH6, CENPM, CETN3, CHRM2, CISD3, CKB, CLIP4, CMYA5, COL4A3, CPNE8, CTAGE1, CXXC5, CYP2D6, DGLUCY, DNAJC18, DSP, DSTYK, EIF2AK1, EPAS1, ESRRG, FADS1, FAM89B, FBXO11, FDFT1, FGD5, FHOD3, FILIP1, FITM2, FNDC3B, FNIP1, FRMD4B, FUT8, GAB1, GCKR, GHSR, GJA1, GNAS, GNB4, GPATCH2, H2AZ2, HAND2, HCN1, HCN4, HMGA2, HRCT1, HSF2, HYI, ICMT, JAZF1, JCAD, KANK2, KCNJ5, KCNK3, KCNMA1, KHNYN, KIAA1755, KIF1B, KIF1C, KLF5, KLHL42, LAMTOR4, LINGO2, LMAN2, LMCD1, LMO4, LMOD1, LMX1B, LRIG1, MAPKAP1, MAST2, MCC, MCTP2, MECOM, MED13L, MEIS1, MIX23, MKLN1, MLIP, MLN, MN1, MRPS6, MXRA7, MYH11, MYH6, MYH7, MYPN, NANP, NFATC1, NID2, NKX2-5, NPAS2, NR3C2, NREP, NWD2, PAX2, PDE3A, PEAR1, PFKFB2, PKHD1, PLB1, PLEC, PML, PMP22, POC5, POP4, PPARGC1A, PPIL1, PREP, PRL, PURB, QKI, RASSF3, RBL2, RBM20, RBM38, RGS6, RNF220, RRAS2, RYR2, SALL1, SASH1, SAT2, SCN10A, SCN5A, SDK2, SERTAD2, SGIP1, SLC2A1, SLC35F1, SLC4A10, SOX11, SPATS2L, SPEG, SREBF1, SRL, SSBP2, SSPN, STK11, STN1, SUGCT, SUN2, SVIL, SYNPO2L, SYT10, TANC1, TBC1D32, TBL1XR1, TBX20, TBX5, TCF20, TCF21, TEKT3, TFEB, THRB, TLE4, TMBIM6, TP53I11, TPM1, TRDN, TRIM27, TTC23, TTN, UBXN11, WDR62, WNT8A, WT1, ZBTB37, ZBTB38, ZHX3, ZNF311, ZNF800, ZSWIM5

Column: pgen.1011104.s016.xlsx-Sheet1-Nearest_gene
Caption: credible sets mapped to genes in both core and regulatory pathways for these biomarkers (**S15**)  95% credible sets for eGFR from SparsePro+.(XLSX)  Click here for additional data file
Genes (367): A1CF, A4GALT, ABHD3, ABLIM3, ABRAXAS2, ADAMTS7, ADGRL2, ADGRV1, AGAP3, AHR, AK1, AKR1A1, ALDH1L1, ALDOB, AMPD1, ANKRD28, AOC1, AP2S1, APLP2, APOE, APOL3, AQP1, AQP4, ARG1, ARHGAP10, ARHGAP29, ARID1A, ARID5B, ARL15, ARL6IP5, ARRDC3, ASTN2, ATP5PO, ATP6V1B1, ATP6V1G1, B4GALT1, BCAR3, BCAS3, BCL11B, BCL2, BCL2L14, BCL6, BICRAL, BIN3, BLNK, BLVRB, BMP4, BRD3, C10orf71, CACNA1S, CASZ1, CAVIN4, CBARP, CD58, CDC14A, CDK12, CELSR2, CEMIP, CERS2, CFAP57, CGNL1, CHMP1A, CIMAP1B, CIMIP6, CLDN10, CLDN14, CLDN23, CLPX, CLXN, COL14A1, COL7A1, COPA, CPS1, CRMP1, CSRNP1, CTIF, CUBN, CUX1, CXCR4, CYP1A1, CYP24A1, CYP26A1, DAB2, DACH1, DAPK3, DCDC1, DCDC2, DDX1, DEF6, DGKG, DGKH, DMGDH, DNAJC13, DNAJC18, DPF3, DPH6, DQX1, DUSP6, E2F3, EBPL, EDEM3, ELF3, ELL, EPAS1, EPB41L5, EPHA1, ERBB2, ETS1, EYA4, FBXO42, FGF5, FKBP9, FLCN, FMN1, FNIP1, FOXO3, GAB1, GADD45G, GADL1, GALNT14, GATM, GBA1, GCKR, GIPC2, GIPR, GK5, GLIS3, GLS2, GNAS, GTF2E2, GTF2IRD2, H4C8, HES1, HNF1A, HNF1B, HNF4A, HNF4G, HOXA13, HOXD10, HOXD4, HOXD9, HSD17B6, HYAL1, IFT38, IKZF2, INHBA, INHBC, INS-IGF2, IRF5, IRS1, ITPK1, JUND, KCNK5, KCNQ1, KIAA1614, KLF5, KLHDC7A, KNG1, KRT18, KY, L3MBTL3, LAMA5, LARP4B, LASP1, LFNG, LMNA, LMOD1, LRP2, MAFF, MAMSTR, MED23, MEIS1, MITF, MN1, MRAS, MRPL14, MSRA, MSRB3, MTX1, MTX2, MYPN, NAMPT, NAT8, NAV3, NCOA7, NDRG1, NDUFS4, NFATC1, NFE2L2, NHSL1, NIBAN1, NINJ1, NOB1, NOG, NPHP3, NPHS1, NPNT, NRBP2, NRG1, NRG4, NRIP1, OBSCN, OVOL1, PAX8, PCK1, PDE7A, PDILT, PDLIM5, PFKFB2, PHLDA3, PHTF2, PIK3R1, PIM1, PIP5K1B, PITPNC1, PKHD1, PLCG1, PLD3, PLEC, PLEKHA1, PLEKHH2, PLG, POR, PP2D1, PPARG, PPARGC1A, PPDPF, PPM1J, PPP6R2, PRAG1, PRKAG2, PRL, PRMT7, PRODH, PRRC2C, PRRX1, PSMD2, PSMD6, PTPN14, PTPN21, PTPN3, PTPRA, QSOX2, RAI1, RAI14, RARB, RASSF6, RBM47, RBMXL1, RCOR3, RDH12, RDH14, RERG, RGS14, RHOT2, RIN3, RNF152, RNF2, ROCK2, RPL3L, RPRML, RRAGD, RREB1, SALL1, SCAF8, SCYL1, SDCCAG8, SEMA4G, SERBP1, SETBP1, SF3A1, SHB, SHH, SHISA3, SHROOM3, SIGIRR, SIM2, SKAP1, SLC14A2, SLC16A12, SLC17A3, SLC19A1, SLC1A7, SLC20A2, SLC22A1, SLC22A2, SLC25A29, SLC25A45, SLC30A5, SLC34A1, SLC39A11, SLC43A2, SLC47A1, SLC60A1, SLC6A13, SLC6A19, SLC7A9, SLC8A1, SLC9A3, SMAD7, SMG6, SMIM29, SMLR1, SOCS2, SOD3, SORBS1, SOS2, SPATA20, SPATA32, SPEG, SPG7, SPPL3, SPTBN1, SSR1, STC1, STIM2, SURF6, SYPL2, TBC1D8, TBX2, TCF21, TDRD12, TET1, TET2, TFCP2L1, TFDP2, TFEB, THADA, TIGAR, TMEM135, TMEM252, TMEM266, TNK2, TNP1, TPCN2, TPM1, TPPP, TRH, TRIB1, TRIM24, TRMT1, TRPM4, TSPAN33, TSPAN9, TTN, TTYH3, TUB, UBE2D3, UMOD, UNCX, USP10, VEGFA, WBP1L, WDR1, WDR35, WDR72, WIPI1, ZBTB38, ZC3HC1, ZEB2, ZFHX3, ZFP36L2, ZNF318, ZNF438, ZNF592, ZNF641, ZNF771

Column: pgen.1011104.s018.xlsx-Sheet1-Nearest_gene
Caption: 95% credible sets for gamma-GT from SparsePro+.(XLSX)  Click here for additional data file
Genes (346): A1CF, ABCB11, ABCC1, ABCG8, ABLIM3, ACE, ACTG1, ADGRL2, AGAP3, AHNAK, ANAPC1, ANXA9, AP5B1, APOC1, ARHGEF11, ARHGEF19, ARL15, ASAP3, ASTN2, ATP8B1, BANF2, BAZ1A, BAZ1B, BCL2, BCL2L11, BEND3, BLOC1S2, BLTP3A, BMF, C1S, C1orf159, C3, C4orf51, CABIN1, CACNA2D1, CALD1, CAMTA1, CCDC97, CCND2, CD276, CDC42BPA, CDC42BPB, CDH10, CDH2, CDH6, CDHR5, CDK18, CDK6, CDKN1A, CEBPB, CEBPG, CELF1, CELSR2, CEPT1, CERS2, CGNL1, CHEK2, CKB, CKM, CLDN23, CNOT4, COBLL1, COL4A1, COL4A2, COLEC11, COPRS, CPVL, CREB5, CSRNP1, CUX2, CYP1A1, CYP26A1, CYP26C1, CYP2W1, CYSTM1, DCAF12, DENND2C, DHRS9, DIP2B, DKK3, DLG5, DMTN, DSCAM, DYNLRB2, DYRK2, ECD, EDEM2, EEF1AKMT2, EFHC1, EFHD1, EFNA1, EFNA5, EHF, EMP2, EMSY, ENAH, EPHA1, EPHA2, ERAL1, ETV6, EXOC3L4, EYA2, F2R, FAF1, FAM13A, FAM47E-STBD1, FBXO47, FCGR2B, FCGR3A, FCGRT, FCHO1, FES, FFAR4, FGFR2, FIS1, FJX1, FOXF1, FOXN3, FOXO3, FOXP1, FRAT2, FRMD5, FUT6, FZD9, GADD45G, GALNT8, GALNT9, GCKR, GCOM1, GGT1, GLIS3, GPR39, GPRC5C, GRINA, GSTT2B, GTF2I, GUCD1, HAX1, HCAR3, HEMK2, HGFAC, HMGB1, HNF1A, HNF1B, HNF4A, HNF4G, HPR, HSD17B13, HTR2B, IDH2, IFT38, IGF1R, IGF2R, INHBE, INTS1, IQGAP2, IRAG2, IRF4, ITGA1, ITIH3, ITPR1, JAZF1, JOSD1, KALRN, KLF15, KLHDC7A, KRAS, KRT8, LAG3, LAPTM4A, LEKR1, LIFR, LIPC, LITAF, LLGL2, LPP, LRRC75B, LRRK2, LTO1, MACROD2, MAFB, MAL2, MAPKAPK2, MAST3, MATR3, MCM6, MED13, MET, METAP2, MLIP, MLLT10, MLXIPL, MMP15, MPRIP, MTCH2, MTF2, MYCT1, MYLK, MYO1B, NAB1, NAT2, NAV2, NCAM1, NCEH1, NCOR2, NEDD4L, NFE2L3, NFIB, NOC3L, NPTXR, NR0B2, NR1I2, NR5A2, NRIP1, NTSR1, NUAK1, NUP160, OASL, ODF4, OR4C12, OR5M10, PA2G4, PALM3, PARVB, PBX4, PCDH12, PDE3A, PDX1, PELO, PEPD, PGAP6, PGCKA1, PIK3AP1, PIK3R1, PIWIL3, PKD1, PKN2, PKN3, PML, POC1B-GALNT4, PPARG, PPARGC1B, PPIF, PPP1R21, PPP2R5A, PPP6R2, PRAG1, PRKAG3, PROSER2, PTBP1, PTK2B, PTTG1IP, QDPR, RAB26, RAF1, RASIP1, RBMS3, RERG, RHPN2, RMP64, RNF141, RORA, RORC, RP1L1, RREB1, RUNX1, S1PR1, SALL1, SEC16B, SEMA3D, SEMA4B, SEMA4G, SERPINA1, SERTAD2, SH2D3A, SH3PXD2B, SH3YL1, SHANK3, SHROOM3, SIGLEC1, SIPA1L2, SIPA1L3, SKAP2, SKI, SLC12A5, SLC17A8, SLC22A1, SLC28A1, SLC2A2, SLC2A4RG, SLC39A8, SLC4A8, SLCO1B1, SNRPD3, SORBS2, SOX17, SOX4, SOX9, SP3, SPINT2, SSH1, SURF6, SYNJ2, TAL1, TBC1D10C, TCF12, TENM2, TENM4, TFEB, TFPI2, TJP1, TM4SF1, TMCC1, TMEM125, TMEM171, TMEM214, TMPRSS11E, TMPRSS2, TNFAIP2, TNFSF10, TNFSF12-TNFSF13, TOMM20, TOP2B, TPM1, TRAF3, TRAM2, TRIB1, TRIOBP, TTC34, UBXN2B, UGT2B15, USP3, VAV2, VEGFA, VMO1, VSTM4, WBP4, YES1, YY1AP1, ZCCHC24, ZFHX3, ZFP3, ZFPM1, ZNF215, ZNF281, ZNF827
